Paper: PMC4747217
Source: Rummagene, which extracts columns of genes from supplementary tables. Genes are given as human symbols even where the study used another organism, and not in the table's order.

Column: oncotarget-06-42169-s002.xlsx-20150830_crc_stim1_Supplementar-Probes
Caption: 9 (0.44%) and 22 (1.1%) showed opposite directions in expression patterns across CRC subtypes (**Supplementary Table S2**)
Genes (1318): SDCBP2 MYCN SPMIP5 PIWIL2 LEF1 ZNF75A GMPR ISM1 UBXN10 TMEM47 USP28 PIK3R1 PRKCQ PRAP1 PTH2R CPT1A DAB2IP NRGN ALDH1A3 ACACB DGLUCY SPMIP6 CASP1 BMX INCENP SRSF12 CALML4 STAMBP CYB5R2 LRRN1 ACE2 RASSF9 SDR42E1 S100A14 CXCR4 DENND4C PPP4R4 EPDR1 PTGDR XG CD48 NFIB UNKL SULT2A1 LPXN SPRR2B ENPP5 SPACA4 ZNF614 TCF4 NMI AFAP1L2 PPP1R14C SOSTDC1 GPR153 PARVA LAMP5 NOS2 RBBP4 SHC3 KIAA0040 NXN DOK5 KANK1 NSG2 APOBEC3G MARK1 HSPB3 HIP1 PRKD1 MDFIC CA2 TRAM1L1 CALB2 TOX2 RPL37A CALML3 IFIT1 ZNF598 PIEZO2 TNFRSF10C CCN4 KLHL3 NUAK1 LYPLA1 KLK7 AKR1C4 PMP22 SCRG1 NFE2 DLC1 MAGI1 SOX9 PROM2 QSOX1 TCEA2 SLC1A2 RIBC2 SIX4 PCLAF PACS1 GAL ABCA1 PSAT1 NTRK2 AMOTL1 INSM1 SIPA1 DACT1 MS4A6A TOR1B CCNB3 SFRP2 DMKN COL5A1 PGAP4 PHYHIP TRMT10A SPAG1 ADRA2A SEMA3D IGH TAFA5 CLC KLRC1 POU5F1 KIF5A MT3 HOXB13 WDR45B RBMY1A1 THEM4 MESP1 ARMCX3 OAS3 RASIP1 REL RBM11 FOXD4 TSPAN7 POGLUT3 SAA1 EPHX1 SLC22A15 AGAP2 NOC3L GJB6 ZNF581 DMTF1 C6orf141 SCNN1A VPS18 CHST4 MYOF SFXN2 GALNT12 TTF1 PPBP IL23A FOSB AMT SETBP1 DKK2 KLF9 TACSTD2 MMP12 MAGEE1 CELF3 MELK TPT1 SPON2 SSX3 LGALS2 CGAS HDX UBAP2 GNAQ TGFBI BMPR2 F5 NUP107 AIM2 CRNKL1 NR0B2 RPS9 DMRT2 GULP1 SLC41A1 DPYSL3 DHDH CLIC6 NLRP2 CCL28 OLFML2A NLGN1 FA2H UBA7 IGFBP1 SOD3 UVRAG NOX5 TSKU SPINK2 XPNPEP2 APOA2 MRPS35 RARRES1 PSMB8 MYEF2 ENPP3 IFIH1 PCDHB3 CACNA1C PWWP3B TOX SHB TCF7L2 GALNT6 CD69 ITGBL1 FGG MSN HOMER2 DNAAF9 UGGT1 LHFPL6 NPC1L1 HIRA ZNF579 SYTL4 THBS2 S100A9 CAMKK2 FERMT1 KIF3C HIVEP3 CHGA HAGHL IGSF10 INTS6L MED18 LAMB2 FREM1 APOA1 KRT6B ABCC3 TSC22D3 GCHFR LRRC8A TNFRSF18 ZNF350 EMP2 ADORA3 PPP1R3C IGFL2 CD1B PCDHB6 RANBP17 ARSL SDK1 GNG4 ALDH1B1 DMRT3 FAXC TSPYL5 CCND2 AOAH DAPK2 ADGRG5 PACSIN1 TMC8 ZNF124 SLCO1B3 AGMAT CRABP1 ZNF543 PSMB7 ZCCHC24 SULF1 IGFALS VCAN SCEL GLMN ZFHX3 PER1 SPANXC HTR2C GOLGA2 UTS2 CA6 CLDN18 FBLN2 AGR3 RXFP4 LRRN2 ASNS RGN CPLX2 CTHRC1 LPL ZFP36 GRID1 RPS18 CAVIN2 GAS2 PSTK FGFR1OP2 BMP7 TARBP2 HOXD8 HABP2 B9D1 PARD3 ABTB2 MSX1 PLAAT3 SPMIP4 LRIG3 SLC26A4 LRG1 JRKL HOXD1 TIGD7 NAT2 CNN1 SLC66A3 RPL10 ARHGAP22 HEPH SHROOM2 SYNDIG1 NOL4 FGF13 DACH1 LAMA4 CALCR SAA4 MATN3 PI3 RPS10 FABP3 OTC PLXNC1 RASD1 IL17RA FOS SMPX NID2 KAZALD1 F8A1 NDFIP2 CPXM2 AGPAT4 ATF7IP2 DNALI1 OGN RAB40B H2AZ1 TPD52L1 GATA4 KLF11 NDST4 CPN1 PTPRD MPHOSPH6 GPRASP1 MITF RTN4RL1 CLGN PTPN13 SNRPN MID2 ECM2 CST6 TRPV4 TIMP4 CRIM1 PRSS12 SLC30A2 SLC16A9 ITPR2 LACTB2 SNCG SERPINA10 THBS4 CHPF REPS2 IL1R1 SLC22A3 SOAT2 RRAGA EMX2 SLC4A3 TWIST1 H2BC15 FOXP1 MAML2 SMOC2 OLFM4 IL7 TBL1XR1 SPAG17 UQCC2 JCHAIN MYOD1 C4BPA PRKAA2 ADRA2C SORBS1 HS3ST4 NPPB EYA4 ETS1 CDH19 ZBTB16 PIK3AP1 TNFRSF6B CXCL2 MAP6 HTR1D CLPSL2 SLC27A5 PLXDC1 HOXB2 ANTXR1 POLR1C UGCG RAB11FIP5 CA1 TRIM6 PRRG1 ASPN SLC6A8 KCNK10 HSD17B14 STC2 ZNF606 KDM2A IL3RA ADAMDEC1 GPD1 GLI3 ADCY2 SLC52A3 SYN3 PPL ITPKA GPC1 NPM1 PCDHB12 PARVB COL10A1 RPS19 PLPP1 LIFR CDH16 CNTLN ID1 CYP7B1 PAGE1 CAVIN1 MST1 GSTO1 APOD CEACAM1 SAA2 RASAL1 SIT1 KIRREL1 SERPIND1 POU2AF1 S1PR3 GATM MAGEL2 HSPA1A RHOBTB3 LARGE1 P3H1 ARG2 PCSK5 PLEKHB1 ETV1 KCNJ3 ANKRD36B OXCT1 MMP14 GNE CYP4X1 COQ7 SLC6A15 CARD9 NEK11 C2CD4B BST1 GLS2 IKZF2 FBXO36 S100A12 FZD3 LEFTY1 YPEL3 IGF2 TRPC1 PON3 ELN CNOT12 MAOB ERLIN2 CD24 SPTLC2 TNFRSF21 MIA PRSS21 HSD17B2 DENND5A ARMCX1 GLCE SRGAP1 CDHR1 MMP7 COL13A1 HDAC9 GIMAP2 DNASE1L3 TTR SMARCAD1 CHST13 SWAP70 PPIL6 ACOX2 XAGE2 CD109 GALR3 CMTM3 FOXC1 MOB1B PDE9A CTSS SOX5 WFS1 TCF12 PCOLCE DDC SST CDC42EP3 SYT13 WNT10B IER3 CD52 TRIB2 NMNAT2 TRIM63 PPIC EBF2 SELENOP NEB GLI2 CYP4F11 LRRC15 OSBPL10 RCAN2 FAM216A FZD10 RGS1 AEBP1 OR7D2 PIR FAM184A MS4A8 GARNL3 EIF1AY STS COX7B2 APC2 SESN3 ECM1 SLC26A2 SUSD3 PACRG RHBDF2 CYP26B1 IFI44L PLEKHS1 PTPN7 ZNF185 NTN4 PCDHB7 CYP1B1 SNRPD1 SORL1 CA12 CGB2 GALNT13 CGB1 NR1H4 PYGL NMRK1 NME7 HCAR3 ZNF135 PPEF1 SDR16C5 PTGER4 ARRDC4 CES1 SPRR3 KISS1 KLF12 CD80 BMP4 RPL27A FOXG1 SBF2 FOXD1 KRTAP4-4 GSTA3 ITIH5 RNF125 USPL1 B3GNT7 COLGALT2 LOX CALHM4 LGR5 SVIL GAS1 WWTR1 ZNF304 CLMN RPS4Y1 WIPI1 EIF2S2 KCNJ12 TCIM ITGA5 MID1 DNAAF11 TMEM31 PAMR1 INSR RNF38 FBXL16 GCNT2 ENTREP1 ARTN CPAMD8 SLC27A1 CSF2 TACC1 ITGA3 DAAM1 PIGR RIC1 KDM5D PTGES ACTA2 EYA2 KATNAL1 KLK1 SPACA3 SEZ6L2 SULF2 GPT2 ORM1 TRPM4 THBD KCNS3 EPHA4 PLA1A BARX1 COL15A1 JAZF1 BANK1 GAGE5 LRPAP1 SLC7A8 PSMB9 ATP6V0E2 MARVELD1 IL36RN PLAC1 A4GALT PPP6R1 ANKRD6 DNAJC12 PLXND1 HPN HS3ST2 HACD1 IL12A FKBP9 HERC3 POLR3B SLC39A5 PPP1R8 RUSC2 PAGE4 PLA2G3 NIN PLAG1 RETNLB CA4 SIX1 NPR3 ODC1 TNFAIP6 GSR SIX6 CHST6 UNC93A FBXO32 PNMA5 LOXL1 CUEDC1 IRX2 CLEC12A STIM1 PMAIP1 MMP1 DEPTOR CCR6 NBEA RAB31 PROCA1 BST2 MMRN2 BOK LMNB1 SLC16A2 PGM1 DZANK1 PCDHB16 SYNJ1 RORC CRYBA2 GJC2 POP5 IDO1 ADGRF1 SLC15A3 ZRANB3 PCSK4 SEC14L4 RTP4 DCBLD2 PCDH7 CSAG1 LRP5 CXCL12 POPDC3 PSCA CDK14 XDH CYP1A1 AHCY SLC2A1 GUCY1B1 ST3GAL1 ERMP1 NPTX2 LOXL2 FOXJ1 SFRP4 FOXN3 CD248 S100B PROCR ZNF544 MS4A1 DOCK11 TSHZ2 SOX18 LRFN1 UPK3A CARD6 GJB1 ADGRA2 TXNIP PCP4 LURAP1L FSTL1 SLC1A7 PHYHIPL MYO18A ODAM SNX24 PYGB HNF4A ELP5 LRRN3 OXGR1 FAP SLC26A9 SPINK4 AIF1L C1QTNF7 JAML CR2 TLR3 SF3A2 MARK2 GBP3 FBXO25 DYNLT3 SLAMF7 PRICKLE1 ZNF549 CAP2 GDF10 DSC3 TEF LRP12 TEAD2 TNFSF4 VPREB3 HSD17B8 PLCB4 INHBA S100A8 NMU SLCO2A1 TYRO3 KIT TNFRSF17 HSD11B1 PROS1 DPPA4 ZNF423 STAT5B DNMT3L CD27 MAT1A IFI44 APOA5 SERPINA3 ARNT2 CADM1 OTUD7A CDH11 DPP4 TRDMT1 SLC52A1 GHR PPARGC1A PLPPR4 STARD13 PDZK1 DQX1 BGN RASL11A CEACAM8 WNK1 SDCBP RLN2 SNRNP40 FUCA2 MLF1 TMEM237 USP2 KRTAP4-2 PPP3R1 GPC3 GALNT8 COL21A1 ADRB2 BCKDHB ATL1 REG1B SLIT2 CPM ADGRG7 DDX43 ATP6V0A4 CYTIP ZNF22 TPM2 SCUBE2 ALDH1L1 PSPC1 DEFB1 EYA1 FZD8 KCNK1 MYEOV TLR4 OCA2 BEAN1 IDI1 TKTL1 REG1A ARHGEF4 AGFG2 FOXO1 KLK8 ELAVL4 TET1 NLGN4Y PC PCK1 EMP1 SOX21 IGFBP2 CNTNAP2 MCOLN2 TGFA HBB TNFRSF25 SPARC CAPN2 UBOX5 SYTL5 SCRN1 SLITRK6 ATP6V0C SYTL1 TDO2 PCSK1 PLA2G4A CHST7 FLT1 FCER1A ZNF559 CDKN2A GM2A ZIC2 POLR3G APOBR SH3RF1 CLTRN FUOM MUC2 TM4SF4 KHDC1 RPL23A RPS21 NRP2 HOXD10 CTSV KLC1 FN1 CDH2 RDX ALDH1A1 AQP1 PPP1R26 IL6 DMRTA1 RAG1 MAGEA10 COL11A1 HMGA2 PFKM PFDN6 SYNE2 RBP2 MMP11 ZNF256 UGT2B11 SLC14A1 ENTPD3 CPNE7 HPSE PGM2L1 PRUNE2 COL8A2 RARB SLC16A1 UGT2B28 EGF ABHD12B FMO4 CDH26 FGFR1 CCR3 GLIS3 CHRAC1 NDRG4 LCN15 ACSL6 BCL2 ANO1 BHLHE40 RAB2B BTBD3 DUSP5 FGFBP1 EPS8L1 CBLN2 RNF152 TPBG RGS2 CDCA7 TLX1 PLA2G12B H2AC25 LRRC27 F2R SERPINA7 LGSN STX4 SCG5 APOB IL13RA1 SCAMP5 ARHGAP4 LDLRAD4 CALD1 CREG2 CSTA PRB1 ZIC1 SAT1 FBXO2 C4BPB SLC18A1 COL6A3 GUCA2A ADA WFDC1 EREG APOM MICAL1 KCNK13 NEDD9 VCPIP1 IGFBP5 POSTN GFRA4 HOXC8 GSN COL12A1 RPS5 A1CF LONRF3 PRRX1 MRPS21 MAFA IFITM2 NAT8 MPZL2 TBC1D1 KRIT1 GNAI1 CCR2 HTN1 RNF32 KLHL24 TMPO ALDH4A1 TENT5A CD86 INKA1 PROK2 RARG HOXD3 HTRA1 NSFL1C ANKRD20A1 CBLN1 AOC3 B4GALT1 GLI1 BPIFB1 PNOC MMP3 KIFBP FRMD8 RSAD2 BACE1 KRT23 PSMB10 MAGEA9 PLAC8 CYP26A1 OGFRL1 DEFA6 KRTAP4-5 GPA33 TCFL5 A2M PRKX AGT NKX3-2 TRIM34 TM4SF5 TNNI3 PCCA PAQR5 MEIS1 GUCY1A1 BLNK LSM14B ITLN2 GJB5 USP18 COMP TCF7L1 CD59 ZNF300 NFKBIZ LMO2 PMEPA1 RASGEF1A SALL4 ADAM32 KCNJ5 DMRT1 VSIG2 PTHLH FAM3B RTN2 PPAT DKK3 AVEN NAV3 HCAR1 EDN3 BTNL3 ITGAV PMFBP1 DDR2 PAX3 FCGBP WASF3 B2M KCNN4 SERPINA5 PCSK1N CADPS STK31 USP12 UNC5B SLC6A14 DNASE1 DMBT1 ARHGAP26 PBX3 ACKR3 GABRA4 WNT2 RHBDL2 MB PPP2R3A TMEM25 BDNF PLEKHH2 SEMA3F SP5 IRAG1 LHX2 KLHL14 FXYD7 FGF18 SBSPON AREG SLC39A14 GEMIN7 LGALS12 CDH13 TAC1 PTPRZ1 CBX6 ATRN VSNL1 CHGB CXCL1 MYRIP CTAG2 TBX3 TSLP EGR2 KIF1B TRPS1 PNMA1 KHK LDHB IL18R1 BNC2 EPB41L3 RPS15A P3H2 RFC3 CLDN15 TLR5 MYO1D EPHX2 CAPN13 EGR3 CEP126 FXYD2 ZNF239 H1-5 SLC51A SLC16A3 PFN2 LRRC4 YAE1 MGAT3 DNM3 WDR5 RFTN1 ST6GALNAC2 ZNF285 ADH4 CHST10 CACNA1I PARD3B ALB DNAH7 RBMS1 AMPD1 PIF1 MGST1 PHGDH MMP2 EPPK1 IFI6 ZFPM2 CXCL11 ZNF600 SNCA IL1A H1-0 SYT1 PHACTR3 UNC5CL DSE SERPINF1 DEFB103A TSPAN8 ADTRP FZD7 LAMP2 ACER3 ABL1 CTAG1B UNG MMP10 AK8 PCDHB2 ADGRL2 CNIH3 ARHGAP31 CABCOCO1 CAPS COL17A1 DHRS9 ZNF578 TYMS CTSD NOX4 HS3ST3A1 OVGP1 THY1 MAFF CKMT2 VCX3A ECI2 COL1A2 SIM2 NOVA1 FMNL2 FGB TLL2 SPINK1 NTS SCGB2A1 NFATC1 PTPRO TNMD MUC20 HPGD CDH15 SPHK1 GSTM3 PFKFB3 IL17D PSMA7 FAM8A1 SLC38A5 MELTF PNMA3 RORA ANKHD1 PCDHB10 DUSP15 PSMD5 ZNF556 LEMD1 TNFAIP2 CXCL8 VAT1 FAM120AOS CYP2U1 CCL13 PROM1 PCDH18 ELK3 TM4SF1 BEX2 FHL3 GPC6 COL5A2 SULT1B1 RPL37 ADAMTS14 LAMA2 HDAC2 RAB3IL1 ARFGEF3 RAPGEF4 RPS11 RRAGB AFAP1 ABCA12 CXCL3 ST6GAL1 S100A2
